Paper: PMC1523201
Source: Rummagene, which extracts columns of genes from supplementary tables. Genes are given as human symbols even where the study used another organism, and not in the table's order.

Column: 1471-213X-6-28.nxml--Human
Caption: fish and human homologs was 77% and ranged from 47% to 99% identity (Table **2**)  Conservation of identified proteins between fish and humanPBX4CSNK1A1WDR68SEC61A1UNQ9342FOXI1AB3GAT3UXS1SOX9B4GALT7SLC35D1ATP6AP2SRP68MBTPS1GPC6
Genes (13): ATP6AP2, B3GAT3, B4GALT7, CSNK1A1, DCAF7, GPC6, MBTPS1, PBX4, SEC61A1, SLC35D1, SOX9, SRP68, UXS1
